Paper: PMC6886302
Gene lists read by software from the paper's tables and supplementary files (Rummagene). Names were converted to human gene symbols, whatever the organism studied; row order is not kept.

Column: MSB-15-e9068-s004.xlsx-EV_Dataset_S1_-_Tabelle_1-Gene_symbol
Caption: RNA counts in absence of DNA damage (Fig 1D and E, Appendix Fig S4, **Dataset EV1**)  Dataset EV1  Click here for additional data file
Genes (6): BAX, MDM2, CDKN1A, SESN1, DDB2, PPM1D
